Paper: PMC8465777
Source: Rummagene, which extracts columns of genes from supplementary tables. Genes are given as human symbols even where the study used another organism, and not in the table's order.

Column: 12874_2021_Article_1386.nxml--Characteristics
Caption: Here we used backward stepwise selection based on AIC criterion as a reference and **3**  The ranks of variable importance on hnscc datasetRSFAFF3PCDP1ADH1BRIMKLAPCDHA12CDHR5PGCNME5XISTB3GAT1C1orf88SELENBP1ASRGL1SGK2PPP1R9AKLF15PNMA2DNALI1TMEM178GAL3ST1PLCXD3RSPH1METTL7BDCDC2DDAH1RGL3C16orf89TCF21C8orf46CTSEGJB1BEX1ABCC6P2MYEF2SLC4A4CA8CACNA1DAQP4medianrangeIQR
Genes (36): ADH1B, AFF3, AQP4, ASRGL1, B3GAT1, BEX1, C16orf89, CA8, CACNA1D, CDHR5, CFAP221, CIMAP3, CTSE, DCDC2, DDAH1, DNALI1, GAL3ST1, GJB1, KLF15, MYEF2, NME5, PCDHA12, PGC, PLCXD3, PNMA2, PPP1R9A, RGL3, RIMKLA, RSPH1, SELENBP1, SGK2, SLC4A4, TCF21, TMEM178A, TMT1B, VXN
